Paper: PMC11723784
Source: Rummagene, which extracts columns of genes from supplementary tables. Genes are given as human symbols even where the study used another organism, and not in the table's order.

Column: BJO-6-2633-1462.61.BJO-2024-0176.R1.nxml-Table_III-Level
Genes (5): MMP11, CRYBG1, DENND2B, ST7, CD82
